Paper: PMC4358884
Source: Rummagene, which extracts columns of genes from supplementary tables. Genes are given as human symbols even where the study used another organism, and not in the table's order.

Column: pone.0117090.s002.docx-0-Gene_symbol
Caption: node was calculated, thereby obtaining 406 shortest path genes, which are listed in the **S2 Information**  406 shortest path genes with betweenness greater than zero and their Permutation FDRs.(DOCX)  Click here for additional data file
Genes (405): TACR3, WNT3A, RIMS1, VAV1, RPL11, IRS1, LEF1, PRL, PIAS1, PTHLH, CDK2, PPARA, BIRC5, RPS6, AURKA, U2AF2, MYOD1, CREBBP, LCP2, BMP6, TAL1, FGF1, CRKL, CD2, NCF2, FGFR4, CARM1, BMPR2, PLG, ISL1, CTTN, NOS3, STX4, GP1BA, SERPINE1, JAK2, FIGLA, SF3A2, NCK1, EGF, PLK3, PSEN1, TSC1, YWHAZ, VEGFA, GIT1, LEP, PPARG, AKAP1, SP1, SMC1A, PTCH1, DVL1, KLKB1, ILK, PLAU, SYT1, LEPR, GTF2B, PIK3CA, ATF4, ARHGEF9, PRMT5, ITGA6, BNIP2, DNM2, MYOG, CREB1, CACNA2D1, MEF2D, NKX2-5, SMN2, TBP, GRIP1, SERPINA5, CDC25A, APP, WDR77, KLF4, UCP1, MDM2, DCP2, EIF4EBP1, TGFBR2, IGF1R, CXCL8, RPL5, CRIPTO, STAT3, CFTR, BMPR1B, PROC, HES1, GREM1, CKS2, HSPA8, RHEB, GNRH1, CDH1, WASL, ITGA4, YY1, RBPJ, CHEK2, TSHB, F10, PDGFRB, BRCA1, SYN1, TCF3, CCNA1, RELA, F8, CD4, NOTCH2, RYR1, TBX5, KDR, WAS, FOXA1, CCNA2, SNUPN, IHH, KNG1, ATF2, EGFR, PRLR, RPL30, PTGS2, RHOA, KLK3, PLK1, ARHGEF7, REN, IL6, AGRP, PXN, MAP3K11, RING1, TP53, CRK, DDX20, IRAK1, CDKN1A, CTDP1, MTOR, TFPI, YBX1, RAC1, SMAD1, TIMM44, PAK1, FOXH1, ERBB2, CGA, IL18, FN1, FANCA, PTK2, PAX3, GLI2, FGF4, SOCS3, FMN1, AR, GTF2F1, BMP7, SIRT1, KIF23, CCL11, MAPK14, CYP11A1, FGFR2, CALCR, TSC2, GRIA2, MTM1, SRC, SOX2, SHC1, BTRC, SF1, HNF4A, FZD8, IL6ST, SPAG5, CHEK1, PRKAR2A, IL1B, AGO2, GAMT, EDN1, PLCG1, PTH, SMURF1, WNT1, ITGB1, FRS2, RASA1, LSM7, PTGDS, EIF4E, MYC, RAN, ACVR1, MAP2K1, GSK3B, HDAC3, SOS1, HDAC1, CLGN, BMP4, CAMK2B, KDM3A, TBL1XR1, MNX1, FGF23, LMO1, GJA1, TSHR, SDC4, KHDRBS1, CACNA1S, ESR1, EPOR, PICK1, FGFR1, MITF, CD2BP2, PIK3R1, NOTCH1, SIX3, NTS, SMAD2, PRKCA, PF4, JUN, STAT1, NXF1, HSPA4, DR1, GCG, MC4R, MEF2C, SLC2A4, PPARGC1A, S100A13, SMAD7, CLSPN, MAPK1, PTH1R, CXCR3, SLIT1, AXIN1, PTPN6, UBE2I, PIAS3, ONECUT1, IQGAP1, MAP3K7, TGFBR1, HDAC4, NCOA2, IRS2, RICTOR, E2F1, EP300, TCF4, TAC1, KAT5, SMAD3, FDXR, NEUROG2, CCR5, CTNNA1, SNRPD3, FDX1, NOG, UPF2, RAB3A, FGF3, MYB, CDKN1B, CALM1, HRAS, FZD1, GNAS, RPL8, CAMK2G, RANBP2, NCOA3, ADAM2, PIK3R2, GAA, A2M, HSP90AA1, CTNNB1, PTEN, F5, BMP2, RPS6KB1, SUMO1, SRGAP1, RANGAP1, H2BC21, UPF3B, ARHGDIA, FURIN, TARBP2, GPHN, BCL2, EIF2AK2, RUVBL1, NHERF1, RYBP, SCT, GEMIN6, PAX6, CDC25C, RASSF1, MAPK8, H2AC20, PCNA, DNMT1, INSR, LRP6, ATM, RB1, INHBE, NPY, NUP214, POMC, TRRAP, RPL36AL, KAT2A, F2, RBM8A, FGR, AKAP5, GRB2, NANOG, RAF1, PTPN1, FOXO3, ACVR2A, FGF6, MAPK3, CYP19A1, SMAD4, UBC, PDX1, KLB, BAD, GPC1, NKX2-1, FST, FYN, SIX1, RAD21, TGFB1, PTGES3, DICER1, UNC13B, SPARC, FXN, NR0B2, MAPK8IP1, RAC2, NPPA, ATF3, AKT1, CCND1, PLD1, MAP1S, PAX8, FKBP1A, LCK, CITED2, NR4A1, SNAP25, SALL4, ARHGAP1, IFNG, HIF1A, FOXO1, PIWIL1, IL2, GHRH, FSHB, JAK1, SDC2, EXOSC8, NFKB1, CDC42, NCOR1, GDF2, SLC6A8, KAT2B, EIF2S1, CBL, AURKB, INS-IGF2, RXRA, FOS, STX1A

Column: pone.0117090.s004.docx-0-Gene_symbol
Caption: by setting 90 as a threshold, 27 candidate genes remained, which are listed in **S4 Information**  27 candidate genes filtered by the second step of hybrid method and their maximum interaction score to reproduction-related gene.(DOCX)  Click here for additional data file
Genes (27): BMP7, YY1, FOXH1, PROC, SALL4, TGFBR1, SERPINA5, ACVR2A, NOTCH2, BMPR2, NOTCH1, INHBE, FGR, BMPR1B, GDF2, FOXA1, FGFR1, ACVR1, F10, FGF4, SLIT1, CACNA1S, TBX5, NR0B2, TGFBR2, IHH, BMP4

Column: pone.0117090.s003.docx-0-Gene_symbol
Caption: whose permutation FDRs were smaller than 0.05 were obtained, which are listed in the **S3 Information**  129 candidate genes obtained by graph-based method and their maximum alignment scores to reproduction-related gene.(DOCX)  Click here for additional data file
Genes (129): GDF2, SALL4, LMO1, SPAG5, KIF23, NOTCH1, FGFR1, EP300, ONECUT1, H2AC20, CYP19A1, GPC1, TIMM44, CTNNB1, FURIN, NOTCH2, ATM, NR0B2, GRIA2, PAX6, TGFBR2, FANCA, DNM2, SIX1, SMAD2, BMPR1B, HSPA4, CKS2, ATF4, FOXH1, ITGA6, CDC42, TBX5, TCF3, PIWIL1, RYBP, TACR3, KDM3A, LRP6, PTHLH, F10, BMP4, GAMT, AGRP, ATF3, PICK1, INHBE, YY1, NKX2-5, RIMS1, TSC1, EIF2S1, CDC25A, GTF2B, KAT2B, SYN1, FGF4, RAB3A, CAMK2G, FSHB, MC4R, TFPI, FZD8, SNUPN, SMN2, RAD21, NANOG, ATF2, DDX20, CACNA2D1, SPARC, MYOD1, GREM1, ARHGEF9, MTM1, SDC4, SLC6A8, IHH, FRS2, MAP1S, NEUROG2, GAA, RPL36AL, MYOG, PTCH1, FMN1, RICTOR, ACVR1, MNX1, SMAD3, CRIPTO, PTGDS, SMAD4, GHRH, SIX3, CTNNA1, SRGAP1, NPPA, UNC13B, HES1, SERPINA5, DICER1, TARBP2, CLGN, RBPJ, FST, DR1, SLIT1, SMC1A, NOG, BMP7, GPHN, TGFBR1, RING1, DVL1, BNIP2, AKAP1, ADAM2, FGR, FIGLA, CITED2, FOXA1, ISL1, PROC, CACNA1S, UCP1, ACVR2A, SMAD1, BMPR2
